Paper: PMC5517520 (part 16 of 64)
Source: Rummagene, which extracts columns of genes from supplementary tables. Genes are given as human symbols even where the study used another organism, and not in the table's order.

Column: 41598_2017_5960_MOESM5_ESM.xlsx-Supplementary_Table_5-Unnamed_86
Caption: (PKSP) search to identify novel putative substrates of these kinases. The resulting search produced 1234**5**  Supplementary Table 5
Genes (2031): TTN, ZNF335, PPP1R3D, CEP131, GPRIN1, IER3, RNPC3, CD1C, STK36, MAP2K4, KIF1C, SEC31B, COL9A1, SRRM4, ZNF84, MTNR1B, PPIP5K1, IRX4, PCYT1B, RIN1, CPEB4, CEP68, CCDC88B, MCUR1, NUP210L, COMMD1, CAPRIN2, SHISA7, DDHD1, IPCEF1, MSH5, IGFBP3, HDAC9, YLPM1, RNPS1, ARIH1, TRIM8, NR4A3, EPOP, ACTR3C, CLCN2, KDM3B, PDE10A, DNAH11, CACNA1H, HECW1, PARP1, SLC9A7, KLHL7, MCRS1, PHOX2A, BTAF1, ASPSCR1, CASS4, C4B_2, IQCE, TNFRSF8, PPP4R3A, REST, DUSP3, CRACDL, PLEC, INPP5J, SPECC1, SCAF1, OR7C1, PRDM4, TICAM1, NCAM1, WDR62, MAGI1, ILDR2, DMRTA1, SMG6, KANK1, RETREG2, DYRK1B, ZEB1, SOX3, PTPN18, USP22, MRPL27, IFRD2, UBAP2, OSMR, RPS6KA4, GATB, TRPM4, IBTK, BACC1, PLCH2, SYMPK, LCMT2, KRABD3, ELF1, PRRG3, C2CD3, GNL1, TEPSIN, IL5RA, STAM, RETREG3, MED15, FAM193B, PRRC2A, KPRP, MAP3K21, ZNF211, KCTD17, DAAM2, PRMT3, DBX1, AKAP12, CDK13, CELSR3, PPP1R3F, GDF1, RGL3, SIPA1L3, ZFR2, ZFR, SLAIN1, SLC2A4RG, TMUB1, PAM16, PHF23, SRCIN1, USP21, ATXN7L1, PAK4, PLD2, TBXA2R, KIAA1549L, ZC3H13, GIGYF2, ZSWIM4, CTTNBP2NL, MARCO, SCX, SEPTIN4, ZMYND8, SELENOV, TRAPPC12, DUSP11, SORCS2, KCNK10, ABCA2, NPAS1, EIF4EBP2, SLC8A2, LIME1, PGS1, CLCN3, REPIN1, TRIP12, KHNYN, ARHGAP10, HOMER2, TRDN, SLC2A6, SOX11, NEUROG2, ADAMTS13, GAB3, MFSD12, NPAS4, ANKRD33B, FBXO15, EDN2, MAST1, SPATC1, MYCBP2, SF3B4, COL9A2, OXR1, GAS2L3, IGSF9, SATB1, ARHGAP33, RABL6, CHAF1A, XIRP1, MEOX1, UNC80, KIAA1210, CEBPB, NCAPG2, ZNF763, FOXL2, RIMBP3C, PLEKHG4B, KIF23, PER3, KDM4D, ATXN7, TOB1, NCOA5, FERMT2, SETD2, TSPAN9, MAP7D1, ASCC1, UROC1, USP6, TMEM201, DYNLT2B, NFIA, RIN3, DCLK1, PRR23D2, RIMBP3, CENPV, CENPC, HEXD, ZMYM4, SH3RF1, IFITM10, PHF21B, NCCRP1, ALMS1, MAP1A, RRM2B, SPON1, DCLK3, CLEC16A, USP34, KIF26B, LRRC61, APOBEC3B, COL4A1, CAMSAP2, PHF8, EPN1, CACNA1G, ESAM, BCL11B, CEP164, SPOP, VASN, TIGD3, TUT1, PDE12, HRH3, FGF9, BCL11A, ZC3H4, GYPB, SPNS1, ESPN, GLIS3, ARID1A, SHANK3, C2CD2, SWI5, CHERP, ZFHX4, RSPH10B2, CNOT9, HES2, HYAL4, FBLN2, PCDH18, LGALS9C, TMX2, CRYBG3, UTY, PHLPP1, FOXD4, SYT15, DRD4, TSPAN10, SMAP2, CDT1, OAZ1, KRABD5, PDS5B, TGFB1I1, LDLRAD2, CHRNA10, BSN, NCOA6, HSD17B14, UNK, YAP1, SRSF2, IRX5, MRPS7, CCDC9, SLC15A1, DCP1A, MEF2B, PAGR1, ELFN1, BBX, PPARGC1A, FCGRT, PPP1R10, IRS2, ARL17A, F5, CHD3, KSR1, LZTR1, FAT3, NEURL1B, DCAF17, NFKB1, LIG1, SCAP, TCEANC2, RP1L1, ROBO4, BRD10, UTP3, ZCCHC2, PRR19, CDR2L, RECQL4, ZNF212, APOL1, WNT6, GABRA4, ATF7, AKT1S1, MAST2, BCLAF1, INPP5E, SIX5, YJU2B, EIF3B, COL4A5, ERC2, RHBG, TASOR2, NR3C2, ANKRD17, TBC1D17, RASGRP3, LPIN1, SLC34A1, DLX1, KDM5C, WIPF3, TTC28, PRRC2C, TSC22D4, NCOR1, MBD5, ZNF516, FAM220A, LOC107984156, THPO, ASTN2, LSM14B, KCNJ14, EYS, PITPNM2, RSAD2, KANK3, VPS37C, TRPC1, HIVEP2, FOXA1, MUC2, CCDC92, CDC20B, CDC42BPA, SYN3, TULP4, GPR143, PHACTR1, PRICKLE3, FAM86B1, ZNHIT2, HYCC2, NLN, TNRC18, SKA3, TRPV4, GRID2IP, CREB5, MYO9B, TRIM46, DACH1, FOXL2NB, SPATA4, BTNL3, TMEM259, CWC27, OGFR, NDUFAF5, TRIB3, SGPP2, ENDOV, GTPBP3, B3GNT8, AP2B1, PLCL2, FIBCD1, MLXIP, IRAG1, SETDB1, NGLY1, GRM5, PHLDB1, DCDC2B, SPEG, ZNF395, PAX1, CBLB, EZHIP, PIK3C3, OXER1, PIAS1, OS9, RELCH, KLF16, DNAAF9, AGAP1, RNF220, RNF216, NIPBL, SH3BP1, IRF2BPL, SYT5, PHKA2, KLF4, NHS, SRSF11, SMARCA4, PNMT, EP300, SRSF3, TACC1, CHD9, OSGIN1, PODXL, ZNF66, KCNC2, COL18A1, CARMIL1, IRS1, TNFRSF10B, CCSER1, RLIM, MYBPHL, C11orf87, PITPNM1, ADGRG6, ABCF1, SERTAD4, PTDSS2, SRGAP3, ABCA7, ZNF48, CSF2, HES1, SFPQ, KRT8, SGPP1, MEST, PIK3C2B, EMD, ATG2A, HOXB4, SMARCC2, SNIP1, MOGS, NUP214, DENND1C, DCAF5, PDLIM3, MEFV, ARID4B, CBFA2T3, COL19A1, FCGBP, CRCT1, MED14, RFLNB, ARHGEF2, L3MBTL2, ITCH, ATP13A2, EPS8L3, PXN, TBC1D10B, RBM14, RHOV, DMRTB1, RARG, EXD3, NOCT, PNISR, GALP, CRACD, VWA1, CELF4, TNKS2, ASXL2, KLF12, DPAGT1, MMP14, TMEM150B, PPP1R35, SLC26A8, VSIG10L, SDHAF2, TENT4A, ATP10A, DISP2, TAF6, GABBR2, BPIFB1, PRR20A, ARID2, XYLT2, SUN5, CASP9, PKN1, ARMC5, BARD1, SPATA31G1, TSKS, PPP1R13B, CHTF18, MUC7, ANKIB1, DCX, LRRN2, TSLIG2, FAM8A1, PRR23D1, ADRB1, CCDC197, DMWD, MED1, FAAH, COL14A1, SEC16B, LHX2, CNTRL, SLX4, DXO, SYNJ1, PRR30, ADAMTS4, TMEM200C, YTHDF3, GIGYF1, TBKBP1, FCMR, ARHGEF1, BPTF, KAT2A, HOXC4, EIPR1, FNBP1L, RGS14, MYLK, POLR1A, GAB1, BLTP1, CDK14, RNF39, COL2A1, EFS, ADAM22, SLC5A2, AMHR2, ZCCHC17, EP400, CUL9, HASPIN, SCYL1, TNFAIP1, MUC20, ALPK3, PABIR2, ATOH1, AMOT, IRF7, POLQ, PLA2G3, STOML1, ATP8A2, NOTCH4, RUSF1, SMARCE1, ABL1, PCNX3, NFYC, SHISA8, ARHGEF17, AHRR, TNXB, MAST3, TMC8, PRDM1, TBCB, C14orf93, PHF13, CD79B, GAREM2, LGALS3BP, CSNK2A3, SPEN, CLCN7, PLXNB1, KRT15, AKIRIN2, ARHGEF18, MSRB2, PRSS33, CNGB1, ADGRL1, TCP11L2, C4B, NINJ1, TP53I13, NECAP1, GRPEL1, TICRR, NPDC1, MTF1, CDC42EP1, ANKHD1-EIF4EBP3, RBM20, ADCYAP1, BCL6, PPP2R5B, ZFHX3, DYNC1LI1, TMEM26, PRPF38A, NR4A2, DNASE1L2, MAP1B, PPM1H, SYN2, ELF2, BRPF3, CCHCR1, KDM6A, BRCA2, BCOR, TNNI3K, DENND2A, PCDHGC3, CSNK1E, ADRM1, DBP, YTHDC2, TFDP2, LMNB2, IQSEC3, RBM22, IDUA, PXK, KMT2D, ACHE, ATXN2L, SLC18A3, HNRNPU, FOCAD, KLRG2, EPB41L4B, PER1, KCNH4, CD8A, ITIH1, PDE4DIP, PKN2, GSE1, CEP290, SCRIB, B3GNT9, FHOD3, INSM2, ZNF551, PCSK4, HLX, GGA3, PHRF1, SLC4A2, SCPEP1, COG1, ZNF385C, ULK4, MAPK7, SNRPF, CLDN11, ARHGAP45, DOK3, SYNPO2L, ZBTB22, ZNF592, GLCCI1, TFE3, INSC, PCDH15, C5orf63, ABCD4, SRSF1, GCDH, FLII, TSHZ2, COL16A1, ISL2, MED13L, TUBGCP3, VWCE, SON, RAD51, PDZK1, TAMM41, SORBS1, LCA5, HERC1, PGCKA1, ZNF407, LCORL, PPP2R5D, EIF3G, PLEKHM1, ARFGEF1, SCARF2, TCP11X1, FAM117A, TNC, URI1, RCOR3, RASGRP1, GPR37L1, BRD3, ZNF843, DNAJC30, STIM1, MSGN1, KLF2, ANKRD2, GRAMD1A, TWF1, DNAAF3, TOM1, SLC9A2, NCOR2, TANC1, BORCS6, SH3RF3, ROBO2, BDP1, MIPEP, NCAM2, LENG8, WNK1, PITPNM3, LOXL1, DIDO1, GIT1, ATF5, DMBT1, NOVA2, CTDSPL, PCDHGA6, ARMH3, SSC5D, PTMA, ITGA9, TMED3, BORA, TRIM24, TACC3, BAHCC1, PIANP, ZDBF2, PAF1, YEATS2, ATP13A1, ERN2, SRCAP, CEP20, HCLS1, LARGE2, XIRP2, DOK2, DMD, C4A, NECTIN2, MLIP, EML3, RGS12, KMT2E, CHD8, DUSP8, HDAC5, VIRMA, TMEM245, RPL3, PPARA, GAS6, DDN, PAXX, C4orf46, FBRS, MNX1, EEF2K, WASF2, LSR, COP1, MPZ, RALY, CACNA1I, ATF2, KCNMA1, FOSL2, TRIOBP, AEBP2, CCDC74A, PLEKHG5, HCN3, FOLR3, ZNF675, DZIP1L, PRDM13, POLR2A, ZNF526, TAS1R1, SGSM2, TCAF1, TNK2, GRAMD1B, KIAA1755, SLC49A3, WDFY3, PRF1, WNK2, TCP11X2, PKD1, TCF3, AGPAT5, EPB41L1, PAX9, SYNE1, BANK1, UNKL, CGB2, DUSP28, NDRG1, TJP1, KSR2, LSM12, PTK2, GAL3ST1, BARHL2, IGSF10, ZZEF1, LAMP1, ZNF548, SH3GLB2, FSAF1, SHCBP1L, RENBP, PRR36, ASIC3, STK11IP, ARL17B, ICE2, NYNRIN, ESRRB, ZNF687, EBF2, ZBTB45, NUB1, CASZ1, PRR11, XRCC1, LRRK1, PHACTR4, APC, GAS2, PHF12, NEK4, APC2, RHOBTB2, FMN2, PDX1, NFATC3, CCDC9B, KLF10, POM121, SH3TC1, PLCE1, FBXO41, ELF3, LGALS9B, NUTM1, BAP1, KNDC1, TBC1D16, MATCAP1, UBASH3A, SMAD9, GRIK5, GAB2, ULK2, ANKHD1, EIF4G1, MYO18A, TNFSF9, L1CAM, GPR107, KLHL1, ZCCHC8, ARHGEF12, HOXB3, USP43, ANK1, TSHZ1, NSD1, CAMTA2, TAB3, EHMT2, TSSC4, PPP1R26, ADD1, HSF1, SCAF8, INTS1, DCST2, ABI2, ADGRL3, ZNF703, RPS15A, SEZ6, ZNF318, DOP1B, DDR2, ZNF574, MTCL2, RAI1, IGSF9B, PCDH1, BLTP3B, TOP2B, SIX3, MED26, TRNP1, RBCK1, PRKAG2, FAM53A, CNKSR2, ZFYVE26, SGSH, SDK1, ACD, CGB7, PPP1R12A, GARIN3, COL4A6, SLC22A31, ZNF532, EPN2, AHDC1, NFATC2, RARA, SPATA31E1, TRIM33, RECQL5, GALK2, ATXN2, FLRT2, SUDS3, GRM3, PATZ1, PRR32, CIT, NPHP4, SPRED3, SYNGR3, PTPRJ, KIDINS220, UTRN, FAM114A1, SNPH, SPINDOC, IMPDH1, POMZP3, BICD2, RIPOR1, GPR173, TENM3, HDGFL2, TTBK2, BRF2, POM121C, IL20RB, ANKS1B, SYNJ2, SP100, CADPS2, TENM2, ABLIM2, PRSS16, FRMD1, KIF18B, ZNF503, ARHGAP44, ARHGEF5, SMARCAD1, CASC3, LRRC53, RNF213, SOS2, DNAH5, ASB1, BTBD6, UBE2V2, BAIAP3, LRRC75B, SQSTM1, ZNF444, TMEM119, EPS8, BTBD19, TSC2, GLB1L2, KANK4, TFEB, CPEB1, ZNF577, REXO1, LACTBL1, C12orf76, SAMD9L, LIPE, JMY, COL4A2, EIF3F, HDAC4, PRKCG, MAN2C1, ADPRHL1, CABP1, MAP3K1, KCNB1, FAM227B, PCSK1, PABIR1, NBEAL2, CSMD3, SERINC3, MICALL2, SLC35F3, PTPN13, ZNF512B, C2CD4A, ATP2B2, SOWAHA, MLLT10, ASH1L, SERPING1, ADARB1, CHRDL2, SEC31A, PTH1R, PRR20B, UBQLN4, ARID3A, HHIPL1, RPAP1, NACA, MYPOP, NKTR, TMEM80, E2F5, GREB1L, PRKG1, SPATA18, DCHS2, ADAMTS7, RRN3, ETFA, RSRC2, VAX2, TDRD5, FYCO1, ITGB4, TRPM5, MAST4, COL6A6, TACR3, NUSAP1, IKZF4, RANBP10, MYO16, PLAAT1, PGRMC2, ZFP36, NUP205, COL20A1, HEG1, ATG9B, GPR179, FAM110D, CAMSAP1, MAP4, MOCS2, CLCN5, CERS1, BCL2, SPG7, RAD18, TAGAP, TRHDE, MRTFB, MSTN, MBD6, RTBDN, BCAS3, KRT12, SOX30, MYO9A, MAML2, ADGRA2, SGCA, HGSNAT, RUNX1T1, SORBS2, SHD, TRMT1L, CBFA2T2, DGKK, GYS1, PRR22, COL13A1, MCM3AP, ANO8, IPO5, LGALS9, MARK3, NCKAP5, NAV2, DTX2, THBD, NCKAP5L, GPBAR1, HAX1, TFR2, TTC3, PHACTR2, TOGARAM1, BEND4, WEE2, OSBPL10, SHANK2, TOX2, ATF4, PKHD1L1, DLAT, RPRD1B, AHSG, ANK2, UBL7, RNF166, ICAM5, RCSD1, HECW2, ELK1, CABP4, CDK2AP2, ALS2, MAPT, TAF1C, PHC1, CALCOCO1, SPATA2, PHETA2, NKG7, CARMIL2, ICOSLG, CAMKK2, GNS, ZMAT1, ADAMTSL4, USP31, FAM217B, COL27A1, PLOD1, TET3, SDC3, NFIC, AKT2, TMPO, JAZF1, APOLD1, TMEM209, FBRSL1, RPL10, ZSCAN1, ANK3, MPZL1, LYSMD2, SALL1, GFI1B, MIER1, ADGRG4, SLC35G4, RIMBP2, BAZ2A, ANKRD34A, ZFPM1, FRS3, ABLIM3, FLT3LG, USP32, SMARCA2, STYK1, ELMO1, CCDC74B, TCOF1, NUTM2F, SNX13, TOX4, SNRPN, SAMD1, CELSR1, TBX3, SMC1A, PELP1, OCEL1, IL2RB, ZNF83, SNAI2, SASH1, WWC3, WNK4, SLC36A1, ERMN, MLX, DUSP7, ADGRF3, MTRR, OLAH, CDHR1, SNAI1, NOL3, COL5A3, CCT8, ZNF799, AJUBA, KIAA2012, DNM1, MEX3D, ENOX2, MAZ, SKOR2, RASGRF2, CPLANE1, INCENP, VWA5B1, SRRM2, CENPA, USPL1, BZW2, C8G, ANKRD13B, CDK5RAP2, R3HDM2, HECTD3, BCL2L13, PRKN, ADM2, HCN4, FGD2, SETD1A, DPP7, DPYSL2, RIMBP3B, FNDC4, MYO15A, PCBP4, MAPK8IP3, AGGF1, STPG4, PM20D2, ZYX, CYP2S1, SENP3, HNF1A, TNFRSF13C, TNNT1, ZBTB7B, ARHGAP35, HAUS5, IL6R, SPHK2, HOXA3, DMTF1, BCAS4, FNBP4, TGFBRAP1, MTHFSD, IRX1, GRB10, TLN1, TONSL, ZNF446, BCL6B, TRAPPC14, SZT2, MSX2, GLIS1, RAPGEF2, COL11A1, AXDND1, DTNA, MAPKBP1, MICALL1, BRD8, MPIG6B, CBY3, SEZ6L2, FCHO1, USH2A, ZNF358, ITGA7, KRTAP4-16, PBRM1, RTCA, LAMB1, WNT10A, NUTM2G, CNTN5, EDC4, COL3A1, ZBED4, BCL9, QPCTL, DCLK2, POLL, MMP11, CDX1, TMEM132E, RALGDS, P2RY6, CCDC66, ZMYM1, RALGPS1, DDX31, EIF2AK1, DCHS1, ANKRD44, LAMA5, GRIN2C, LAMTOR5, ERBB3, MYO15B, MYO18B, MCTP1, EHMT1, COQ5, SSTR1, ICE1, PRDM10, PRR20C, TENT4B, DOT1L, PRR20D, FOXB1, TFEC, IL15RA, SPCS1, PRR20E, CADPS, DNAJC11, SIPA1, COA8, RNF223, ZC3H18, CASKIN2, NRCAM, STARD9, TEAD2, PROB1, CCDC120, ZC3H3, ABHD16B, CNTNAP1, PSD4, PTPN6, SIN3A, EMID1, PCGF6, MYRF, KCNK15, CD2AP, CDCA5, GLI2, RAPH1, CNOT12, KCTD2, GTSE1, NGEF, NFATC4, UBE3B, FBXO42, ZPR1, QRICH2, CRX, SREK1, SYNPO, JPH3, PPP1R13L, NFRKB, MAP3K9, SLC26A6, THRAP3, CHD5, SLC47A1, AGAP3, POU4F2, ZRANB2, NAV1, SHROOM3, EIF4G3, IL4I1, SOX5, WIPF1, TIRAP, ZNF142, LDB3, CLN3, SYNGAP1, EMB, GPATCH8, NRIP1, MTFR2, SART1, TNS2, PPARD, LNX2, TPCN1, CBARP, MPRIP, LTBP1, INPP5K, ARHGEF15, NSUN5, PARM1, ARAF, TNS1, ARHGAP42, ARPC4-TTLL3, UTF1, AGBL5, CGB3, ITPKB, DLX6, OTUD1, QSER1, HAVCR1, SCARA3, TADA2B, SRRM3, SLC7A10, BTBD7, NOTO, CHAMP1, ARHGEF19, INPP5D, CCDC177, RREB1, NEURL4, SFTPC, STRN4, YY1AP1, NISCH, RTTN, PHF3, ZBTB4, ZBED3, RFLNA, RPS6KB1, MAP3K6, GLI4, DOCK1, KDM6B, KLF11, RAB3B, TSNARE1, ARL6IP5, OGFOD2, PPP1R1A, RIT2, HMOX2, AKAP1, ARAP1, HSF4, RBPJ, EMSY, COL4A3, CLPTM1, PEG10, CUX2, SERPINA10, TTBK1, CIROZ, CNKSR1, MRTFA, INAVA, SKIDA1, USP26, ZMYM3, ZFHX2, FOXC1, NEXMIF, ATP6V0D1, NELFA, TNK1, MTCL1, ZNF429, CC2D1A, MUC6, AGAP2, GAREM1, TERF1, SPTBN5, SLC11A1, IQCJ, CDC27, COL7A1, KIF26A, CGNL1, MEIS3, SMAD5, CTAGE9, FHIP1B, LMF1, NDUFS3, CACNA1A, CUX1, MIDN, MUC19, LRFN3, NUBP2, TMEM52, KAZALD1, ABI3BP, MSL3, MAMSTR, MUC5B, BCORL1, HES3, SP8, PPFIA4, DHX38, FBH1, TFPT, TBX5, KIF2A, BLM, CSNK2A2, HACD1, BRSK1, NCOA1, DOCK6, GORASP1, TMEM145, PSRC1, BAG4, NFIX, ZNF580, OBSCN, E4F1, NES, ASAP2, SLC25A3, VILL, NKX6-1, CCDC102A, SLC25A23, NSMCE4A, ZNF536, TNFRSF21, HECTD4, RANBP3, TLE1, CLEC9A, MAGEL2, MORC1, SP7, PRAG1, PRMT2IP, RPRD2, TUT4, MUC4, SYNPO2, PIEZO1, DENND2B, MARK4, MINDY4, CHRD, PRDM11, RPS6KA5, SMTNL2, PRELID3A, POU2F1, PLEKHA6, SCMH1, PERM1, SOX4, KIAA1217, SCNN1A, SAMD11, PRKACA, PPP1R37, DHH, PAK1, KANK2, CEP170B, ACAD9, AGRN, CREBBP, AJM1, CIPC, SH3PXD2B, KCNQ1, GAS2L1, SYNDIG1L, CALCOCO2, TEX12, GRM1, BEST4, SPIB, IL17RE, INO80E, RAB12, ABI1, EDA, ZNF511, RANBP9, FAM149B1, MUC3A, EEA1, RNF169, PIAS3, PNLIPRP1, RBM46, LMOD2, HEYL, LRP2, ZSCAN5B, MYBPC2, OTOP1, ZNF276, COL4A4, CAST, TRAM2, ZSWIM5, TTYH1, TMUB2, SYNRG, SSX2IP, ATG4D, DMRT2, CACNB1, TIAM2, PPP1R1C, PDLIM2, COL1A2, TAF4, SYNE2, SNAPC4, NHSL3, LMNA, CDH22, TLE2, MCL1, HUWE1, RADIL, DUSP2, SREBF1, FIGNL2, DACT3, TRRAP, IHH, ZNF704, GAS2L2, GGN, SLC22A9, DCAF10, MUC16, TEP1, CELF5, MUC5AC, CCBE1, RERE, NEU4, TANC2, E2F1, FDPS, ARHGAP27, USP25, RSPH10B, ATOSB, TMEM131, ANKS6, SNX11, NIBAN2, SIDT1, TMC2, CBLL2, VPS9D1, PIKFYVE, PPIL6, MPP4, KIF21A, TMEM74, C1orf159, CASKIN1, PDZRN4, ATN1, FANCA, DNAJB12, AAAS, KMT2B, EIF4EBP3, LZTS3, TREM1, GATA2, GAPVD1, GPHN, TP53BP1, PRKD2, BRF1, NUP153, ZNF775, CLCN1, MOSPD3, CDK6, RGL2, SIGLEC1, NR4A1, PLEKHH3, HYDIN, MCRIP1, CACNB2, ZMYND15, TAF2, EIF2AK3, ANKLE2, RAD9B, LSG1, CSNK2A1, POM121L12, AFDN, SNCAIP, ZNF880, AMMECR1, PALM2AKAP2, SPATA25, NKX1-2, CD68, MAP3K10, SYBU, GPR119, DNHD1, ABCC4, MCM9, EGR4, EIF5, TEKTIP1, TCF7L1, ZNF524, SETD5, TOM1L2, LBX1, DHCR7, SH2B1, CIMIP2A, TTLL3, FAM47B, FAM117B, SLC7A4, SLC4A11, ZSWIM9, PPRC1, PTPRD, COL22A1, LRCH4, ADCK1, PCCA, KMT5C, NKX1-1, PLA2G4C, KLHL17, KMT2C, RTN1, RNF208, DNAH6, CTAGE4, NKAPL, GBF1, RIC8B, FPGT-TNNI3K, SLC45A1, ZKSCAN2, COL6A1, SPNS2, CIC, CHD4, RFNG, C1orf226, KRABD2, NBAS, NPTXR, ULK1, NEURL1, SEZ6L, CEP295, POGZ, CAMSAP3, FBXO46, TET1, PARVB, TLE4, HTT, BCL3, MAPK1IP1L, CACTIN, LMTK1, ZNF554, BNC1, ZNF511-PRAP1, SPACA3, IRAK1, COL6A3, JUNB, FRMPD1, PROSER3, TAF1, TSC22D1, DNAJC4, C2, TYRO3, AKNAD1, PNPLA1, MDC1, SLC30A3, ADGRB1, PRPH, RAB4A, NFATC1, ARL6IP6, MUC17, TMEM278, C4orf50, CROCC, IER5, EFEMP2, CXXC1, NTAQ1, MYRFL, MCPH1, BICC1, PCLO, PKMYT1, SDK2, TMEM25, AQP5, NHSL1, ROBO1, ZBTB46, SALL3, KCNK4, BICRA, SYT8, HIF3A, BIRC6, SPAG17, SMTN, GSTP1, RASGEF1C, PDXDC1, KMT2A, CDKN1C, KLHL29, KIAA1549, ZNF609, SLCO3A1, GEMIN6, TEX2, MFRP, PRDM2, HIC1, SELENON, C8orf82, STAB1, SRSF5, ZNF679, RNF44, MGRN1, PDILT, CPAP, ITSN1, TTPAL, ZNF469, DBX2, NYAP2, IFNLR1, FOXJ3, MAK, PLEKHG2, STAC2, BAIAP2L2, PCARE, ZNF583, SCNN1D, JADE1, PLPP6, KANSL3, HMCN1, ABL2, AMDHD2, ACR, IGDCC4, ZBTB32, ZNF575, LPIN3, ZCCHC14, CREB3L2, SLC51A, FAM149A, PIM2, IER5L, LMNTD2, ZSCAN18, PIMREG, PCED1B, BARHL1, PLEKHA4, TBC1D25, RNF225, PHC3, FFAR1, USP54, MNT, BTBD1, ANLN, TJAP1, RFX2, C3orf22, UCKL1, USP1, CEP89, HSD17B4, BRAP, MISP, RAB11FIP5, TC2N, MLLT6, ARHGEF11, COL12A1, TNKS, YBX2, TMEM31, SMARCAL1, NAV3, PCSK1N, AMOTL1, CWC25, HMCN2, CTAGE8, MUC12, PAX8, ZIC5, EIF6, MGA, ROBO3, FMN1, PAPPA, PSD, NUMB, CEP126, COBL, SIGLEC8, MAP3K7, SRRM1, ALDOA, NTRK1, ROM1, SLCO4A1, SUGP1, SHANK1, PHLDB2, NXNL2, SYTL2, MYCL, PRR12, TJP3, PWWP2B, TMEM132A, NBEAL1, ZNF280D, KLF13, LMNB1, TAMALIN, COL5A2, ZNF692, UBA3, HOXA2, GMEB2, PRKCE, SMAD1, RUSC2, ENTPD6, PALLD, INTS7, BAZ2B, ASTN1, ARHGEF40, CFAP47, PPP2R3A, REEP2, NSUN4, GRIK4, UBR5, NEDD4L, SNAP91, DLG5

Column: 41598_2017_5960_MOESM5_ESM.xlsx-Supplementary_Table_5-Unnamed_88
Caption: (PKSP) search to identify novel putative substrates of these kinases. The resulting search produced 1234**5**  Supplementary Table 5
Genes (550): EFCAB8, EFR3A, CHRDL2, POU2F2, PRSS41, ERBB3, FAM47E-STBD1, RAX, GSG1, COL14A1, ITIH3, NDUFV2, RIMBP3B, TICRR, UQCRC1, ANO8, ZNF843, CNTNAP2, WWP1, PRMT2IP, LIPE, ABRAXAS1, ARHGAP10, MXRA7, LMOD1, ZNF775, MAST1, OGFOD3, TMEM259, EFR3B, ARTN, NACA, PDE4C, GRIK4, DUSP7, PODXL, SPATA18, SNAPC2, KRT28, ONECUT3, CCDC141, SEL1L3, C9orf40, CCDC177, RNPS1, MAP7D1, SACK1E, RIMS1, PRPF40A, ZNF446, INSM2, CSPG4, PRRG4, SCRIB, REXO1, ABR, TTN, CCDC88C, NCKAP5L, CYP2W1, PPP4R2, TSC22D4, ZEB2, JMY, EXOG, TUBB3, DSC2, TBX18, BTBD7, SFSWAP, E2F4, ZFPL1, PPP1R37, RUSC1, PRELID1, SYNPO2L, CLDN23, SRRM3, GTPBP3, CYP2S1, TACC2, AK9, KATNA1, HLA-DMA, TMEM201, PML, OAS1, TTLL10, CISH, CBFA2T3, PHOX2A, PTPRT, UBE2O, SRSF4, TUT1, SLC8B1, ASPSCR1, WNT10A, LMNB1, MAST4, TANC2, SPATA31D1, SHANK3, SH3D19, IRF2BP2, IGSF9, FCMR, SYNJ1, LARP1, IQCE, DOCK6, FDCSP, FAM161B, RUNX1T1, RIMS2, GJD4, RAPGEF6, USP21, PFDN6, NACAD, TBX2, ZNF469, ULK1, RBCK1, ATP11C, HEG1, ARHGEF40, USP37, CCDC154, KIF1C, MAPT, POM121C, MTA3, HOXA2, VIPR2, CLEC16A, SORBS1, BTRC, PLEKHG5, SH3PXD2A, PRP4K, ARHGEF17, ASIC3, DENND1A, GIGYF2, SORCS1, TTLL5, HOXB2, MAEA, NWD1, AMDHD2, MAP1B, FGD4, GGA1, RNF212B, FSBP, C3, ZNF827, TRIOBP, DYRK1B, PPP1R13B, SLC24A1, ELK4, FGD5, VPS37A, HPS6, FMN2, PIK3C2B, FCRL5, ARHGAP30, LTBP4, GKAP1, IMMT, SCAF8, MEF2C, THRAP3, RHO, CDC42EP5, DGKK, DSC3, CBS, MYO18A, ALDH16A1, TOGARAM1, WBP1L, CEP170, PKD1, LILRA2, MED12L, SETD1A, GSE1, TRPM4, FAM117B, OBSCN, ARHGEF15, IRF2BPL, LMNB2, DUOX1, VCAN, ZNF318, KMT2C, RTL4, KDM2B, CMYA5, CHAF1A, FOXN4, MSH5, ZFHX3, GRPEL1, CDHR1, AAK1, AHCTF1, TXNDC11, CEP57, ZC3H13, BAG6, CELSR1, BOD1L1, ULK2, ALS2CL, SLC4A1AP, CEMP1, CCDC149, CDK12, CRYBG2, PGLYRP2, FOXK1, EPS8L3, HECTD4, PARM1, KLF16, C2CD2L, ERBIN, GAS2L2, TMEM52, GANAB, PHLDB1, KIF26B, PRIM2, SON, B3GALT4, SWI5, EVPL, PPRC1, NHERF4, NLGN3, TRAPPC12, RIMBP3C, GRIP2, FOXC2, GPR179, ADGRF3, ATP2C2, PLEKHH1, CTAG1A, CDH11, PHF21B, PRKCSH, YEATS2, CDAN1, BAZ1B, ARHGEF1, VWCE, RIPOR1, COX15, CNTN2, MEF2D, KDM3B, PARP10, TFR2, TWIST2, EML3, TMEM127, AKAP17A, TTLL4, FAM47E, TP53I11, SCARF2, FOXS1, SRRM2, APC2, TEX22, CIBAR2, IFITM10, TNS1, RIMBP3, BAZ2B, ATOSB, CHPF2, BEGAIN, COL17A1, LTB4R2, TLK2, UMODL1, SRCAP, RAI1, C2CD3, MGA, ZSWIM8, SLC4A7, HMGXB3, CNGB1, SHANK1, UHRF1, SPRED3, USP24, PRPF38A, BCAS3, STARD9, HIVEP2, VPS50, MUC6, CCDC71L, SPATC1L, FGFR4, KIAA1614, PKDREJ, ZBTB40, NFATC2, TNK2, LNX1, AMMECR1L, TMEM250, NHS, EOMES, BAIAP2L2, CEP131, SPATA31D4, IRAG1, HELZ2, HDHD5, SORT1, TEP1, GAS2L3, GPR153, ZNF831, DMRTC2, NT5C1B-RDH14, UNC80, IRS4, DPY19L1, METTL17, SLC4A3, MAP3K11, SBK3, SP140, DNLZ, SLC22A31, TNFAIP3, SNRNP27, IRF2BP1, TTC19, DISP2, DDX46, CENPN, RGL2, AMOT, TNRC18, DOCK4, FOXL1, PDE10A, PHLPP1, ACOD1, KRTAP4-16, KMT2E, HGH1, CAMSAP3, ADIPOQ, TOB2, AGBL5, SPTBN4, SRRM1, SRSF2, FCHO1, USP35, SHISA7, TAPBPL, ABHD17A, BRD9, IFFO1, TOX4, EZHIP, INPP5J, SH2D6, PLA1A, SPEG, PGBDF, ATAD2, STRC, RRP1, BCL9L, CFLAR, SSC5D, RABGEF1, TNN, PPP1R13L, SAPCD1, MIGA2, MAST2, NHSL1, BCOR, ELK1, AXIN1, PPP2R5D, ADCY4, ANKZF1, TLR10, FAM149A, DOCK3, CCNL1, ALKBH5, ERC2, MERTK, REEP2, PSD2, CTAG2, RBM15B, PPP1R15A, EGLN2, TLE2, RBM15, METTL16, UNK, POU2F1, STPG3, TNKS2, PRR36, CAMTA2, CBLC, SOWAHA, PCYT1B, UVRAG, H1-10, EML4, PSMA1, MAP3K21, COL4A3, FGFBP3, PNPLA1, ABHD3, ZC3H18, RETREG2, ESPNL, BCL11A, DMD, TULP4, PFAS, ZIC5, C10orf90, UNKL, KIAA0825, MTNR1B, IRS2, MIA3, PCSK9, MARVELD2, PROSER3, RSRC2, PTGIS, ATL2, ATXN7L1, TMEM44, GNS, SOWAHB, SMTN, PAM16, ANKFN1, SIRT6, SLC26A11, DCLK3, SIRT2, CREBRF, LRR1, CDC20B, SOX8, KCNH4, CERCAM, SRSF8, CBY2, M1AP, LEMD2, DSCAML1, ECPAS, RGL3, SYT12, SRSF11, DBP, SLC2A4RG, SOBP, RUMY1, EIF4G1, CRACDL, DOT1L, MAP1S, LBX1, CDH8, SETD3, SRSF7, PRPF38B, FOXO3, LRP10, IGDCC3, INO80B, WIPF3, MTCL1, MRPL24, SPATA31D3, ANKRD11, IRX5, HOXC4, LBR, LMNA, NOS3, SORBS3, MSL1, SLAIN2, AUP1, NT5C1B, PAWR, SRSF1, NOXA1, CIC, EMILIN1, KCTD7, CAMK2A, PRC1, DMWD, EYA3, THBS1, CUX2, ADAM33, BRSK2, C1orf56, HDAC9, PRR35, HSFY1, ZNF273, MCM7, DNMBP, RASGRP3, PLEC, DZIP1L, DGCR6, SIPA1, GLI2, ZC3H7B, DDX49, CWC25, DSCAM, PTPRS

Column: 41598_2017_5960_MOESM5_ESM.xlsx-Supplementary_Table_5-Unnamed_89
Caption: (PKSP) search to identify novel putative substrates of these kinases. The resulting search produced 1234**5**  Supplementary Table 5
Genes (29): AKT1S1, NLRP9, ALG10, CDKL3, CREM, H3C15, H3-3B, ANOS1, ASCC2, H3-7, ZNG1F, H3-5, DYRK3, ELL, FAAP100, H3C1, POU3F2, CACNA1S, CREB1, PCDHGA7, H3-4, VAX1, CACNA1C, ZNG1E, SPMAP1, H3-3A, ZNG1A, MAMDC4, NTS

Column: 41598_2017_5960_MOESM5_ESM.xlsx-Supplementary_Table_5-Unnamed_91
Caption: (PKSP) search to identify novel putative substrates of these kinases. The resulting search produced 1234**5**  Supplementary Table 5
Genes (68): SNCB, POLR3B, FPGT-TNNI3K, DYRK2, SNRNP48, CSF2RB, GAB2, PLEKHM2, SH3BP4, KHDRBS1, NCR3LG1, GAB1, VMP1, ARHGAP44, SLC35D3, WDR36, ZMIZ1, MAP2, FAM186A, AP5M1, CFAP97, SLC39A3, SENP7, LCP2, RINT1, BCOR, TMEM51, PTPRH, UBA1, SCARB2, FCRL3, ANK2, OBSCN, CNTNAP3, PRR4, INSR, VPS13C, GANC, IGSF9B, GFRA1, OPTC, MPND, SPEG, PLD6, GSDMC, SLC22A16, FAT2, IMPG1, SLC22A2, MCCC1, NID2, PAFAH2, ANK3, NEDD4, SKAP2, SERPIND1, NIN, HDAC9, EYS, BOLL, TNNI3K, PRRC2B, DERL3, DYNC1H1, SETD1A, PES1, ZMIZ2, SNX6

Column: 41598_2017_5960_MOESM5_ESM.xlsx-Supplementary_Table_5-Unnamed_92
Caption: (PKSP) search to identify novel putative substrates of these kinases. The resulting search produced 1234**5**  Supplementary Table 5
Genes (218): LCK, VAV2, SLC6A3, USP15, IFT80, SRMS, MSS51, EPHB1, LAIR1, NDUFS1, TMED5, ZRANB1, SMURF2, EPHA3, SRGAP3, SLAIN2, VPS13A, FES, ERO1B, ARHGAP25, SEL1L2, KLHL11, MUC17, FAT1, JMJD1C, PLXNA4, CHD9, BRAP, GDPD4, EFCC1, PIWIL4, ACTN4, CSK, C8B, ATG3, NRBP1, LAMP5, EPHA7, OAS3, EGR1, ADCY8, HEATR5A, CEP192, CEP112, RAB3GAP1, DNAJB9, PRRC2C, SECISBP2, RBM27, PDE6A, XIRP2, TOP3A, P2RX7, DTX3L, HEATR5B, NPR1, TBC1D1, LATS2, CLSTN2, FOXO4, NUP98, DMXL2, ARHGEF10, EPHA5, SPA17, ERO1A, METTL1, ARHGAP10, RHOBTB1, RPAP2, USP48, KCNU1, HOXA1, ARFRP1, HIBCH, RREB1, PLPPR3, PBRM1, DAB2IP, TTN, EPHA6, KIF17, GDPD3, ACAP2, PDCD4, CUL4A, KCTD4, EPHA4, FSD1L, BACC1, LYPD5, ZBTB3, POLRMT, MCM7, AKAP11, GCLC, TG, ASIC5, ISLR2, SAMD4A, WDR76, BLTP3B, CEACAM20, DOCK4, EIF3L, MYBPHL, DOT1L, CEP68, TTLL9, TTC28, CTDSP2, KLHL31, KIAA0513, PTPRZ1, LRRCC1, SNAPC4, MTX2, GPS1, TTC13, MAP3K11, SYTL2, OTOF, C4BPA, EPHA2, CYP17A1, KCTD19, CLSTN1, HELZ, KLF13, ANKRD42, OR1C1, TATDN3, SGTA, LCOR, USP42, CILP, SART3, CDK17, TINAG, ACOT7, PATL1, ITIH2, BICRA, KCNA4, PXDC1, GAS6, CLUH, USP5, BPIFC, AOC2, SI, DOCK7, MYCN, MAGEE1, NRBP2, FASTKD2, STIL, TTC21A, TASOR, SPDYC, ANO6, CNGA3, SETD2, PLEC, DYRK3, SPATA6L, SH3YL1, MTHFSD, ACTN1, STRN, LTA4H, TLR3, DDX53, TRAPPC8, TRIM29, GABRG3, KIFBP, KCNH8, RIF1, CDH4, PATJ, NUP155, COL6A6, TCEA1, AMPH, TTC6, LYSMD3, SULT2A1, TTC21B, COL6A5, L1CAM, TECRL, TCF20, SCARB1, AQP2, RPA1, HECTD1, DGKB, CTPS1, ZFHX3, CHRNA7, PGGT1B, SYNE2, CEP350, DDIAS, TNXB, MSH2, OR1A1, GLDC, CFAP206, CCNT2, NR6A1, GSR, ROR2, IL1R2, ANKRD50, MOAP1, SGPL1

Column: 41598_2017_5960_MOESM5_ESM.xlsx-Supplementary_Table_5-Unnamed_94
Caption: (PKSP) search to identify novel putative substrates of these kinases. The resulting search produced 1234**5**  Supplementary Table 5
Genes (15): LIPM, EPHB1, EPHA4, AARS1, EPHB4, PDE11A, NGEF, CLDN14, EPHB2, TM9SF3, EPHB3, NPHS1, EPHA5, TMEM231, EPHA3

Column: 41598_2017_5960_MOESM5_ESM.xlsx-Supplementary_Table_5-Unnamed_97
Caption: (PKSP) search to identify novel putative substrates of these kinases. The resulting search produced 1234**5**  Supplementary Table 5
Genes (9): ILF2, RRAS, EPHB3, EPHB4, EPHB1, CNTNAP3, EPHB2, SDC2, EPHA4

Column: 41598_2017_5960_MOESM5_ESM.xlsx-Supplementary_Table_5-Unnamed_98
Caption: (PKSP) search to identify novel putative substrates of these kinases. The resulting search produced 1234**5**  Supplementary Table 5
Genes (19): SPON1, TTN, CFH, FARSB, ACAD10, SLC25A20, ACTL6A, SFSWAP, KHDC1, ADNP2, SNIP1, EPHB6, WRAP73, CHAT, AKNAD1, PEX1, LATS2, TMOD4, SIN3B
